Paper: PMC7729081
Source: Rummagene, which extracts columns of genes from supplementary tables. Genes are given as human symbols even where the study used another organism, and not in the table's order.

Column: Table_2.XLSX-Sheet1-id
Caption: |logFC| > 1 and adjusted p-value < 0.01, as shown in Figure 6A and **Supplementary Table 2**  109 DEGs between high- and low-risk groups with the threshold of |logFC| >1 and adjusted p-value < 0.01  Click here for additional data file
Genes (98): CXCL17, CLDN18, TMEM163, SCGB3A1, MYBL2, PKP2, ESYT3, MMP1, AGER, KRT16, C16orf89, PLA2G1B, VEGFD, PCP4L1, GKN2, SCGB1A1, CLDN2, LRRK2, ADGRF5, GFRA3, CFAP221, PEBP4, CDC20, CACNA2D2, SERPINB5, SLC2A1, TMPRSS11E, TNS4, NDNF, FOXM1, MS4A15, ATP13A4, SFTPB, BMAL2, LOXL2, TPX2, TMPRSS2, SFTPA2, GJB3, NKX2-1, CRYM, SLC22A31, IRX2, SLC1A7, SCGB3A2, DKK1, LAMC2, CLIC6, PIGR, RRM2, CYP4B1, COL11A1, SCNN1B, ELF5, ANLN, GGTLC1, BIRC5, AQP4, ELAPOR1, KRT81, SFTPA1, GJB2, C1orf116, SACK1A, CYP2B6, SFTPC, TNNT1, MYBPHL, CCNB1, CDCA5, ADH1B, ZDHHC11B, C7, GGT6, KRT6A, PITX1, CPS1, SPINK1, WIF1, PGC, VSIG2, SFTPD, RHOV, RNASE1, C4BPA, SUSD2, EGLN3, ABCA3, SCTR, KRT17, NAPSA, LMO3, LYPD3, INMT, UBE2C, GPR87, HLF, NR0B2

Column: Table_1.XLSX-Sheet1-AAAS
Caption: One hundred and fifty DNA repair-related genes (**Supplementary table 1**)  A total of 150 DNA repair-related genes  Click here for additional data file
Genes (149): SUPT4H1, TAF9, GTF2B, TAF13, NT5C, CANT1, TAF12, LIG1, GSDME, BCAM, NFX1, ADCY6, RFC2, AK3, POLR1C, IMPDH2, BCAP31, GUK1, ADA, RRM2B, USP11, XPC, PRIM1, POLR2I, HPRT1, TAF1C, TAF6, ERCC8, NME1, NCBP2, ZNF707, NELFB, ERCC3, UMPS, AK1, POLR2D, SNAPC5, SURF1, POLR3C, POLR2F, RFC5, PDE4B, NELFCD, BRF2, ERCC2, ERCC5, POLR2H, ITPA, NME4, POLH, GMPR2, POLR2C, RFC4, TSG101, SSRP1, POLR2J, RAE1, POLB, FEN1, ELL, BOLA2, ERCC4, TYMS, RAD51, HCLS1, POLA2, TAF10, CCNO, RALA, CMPK2, ADRM1, PCNA, ARL6IP1, GTF2H5, NME3, DGUOK, RPA3, RPA2, DCTN4, MPG, SEC61A1, ZWINT, TMED2, VPS28, RFC3, POLL, STX3, DGCR8, PNP, POLR2G, POLR1H, CLP1, DAD1, EIF1B, RBX1, ALYREF, SRSF6, REV3L, RAD52, SF3A3, GPX4, GTF3C5, GTF2H3, UPF3B, VPS37D, EDF1, GTF2A2, SAC3D1, TK2, ELOA, CSTF3, APRT, DDB1, ERCC1, POLR2K, NELFE, POLE4, NUDT9, SUPT5H, POLR3GL, CETN2, SDCBP, POLD1, SMAD5, MPC2, POM121, NPR2, MRPL40, SNAPC4, POLD3, POLR2A, GTF2F1, POLR2E, DUT, DDB2, VPS37B, POLA1, PDE6G, NT5C3A, TARBP2, GTF2H1, POLR1D, COX17, CDA, AGO4, POLD4, TP53, NUDT21, RNMT

Column: fmed-07-615981.nxml--Gene_symbol
Caption: distinct associations with OS of LUAD in the training set (all p-value < 0.05; **Table 2**)  Thirty two DNA repair-related genes associated with prognosis in TCGA-LUAD cohortADABCAMCANT1CDADUTERCC1ERCC8FEN1GTF2A2HCLS1HPRT1LIG1NCBP2NME1NME4PNPPOLA2POLD1PRIM1RAD51REV3LRFC2RFC3RFC4RFC5RRM2BSAC3D1SSRP1STX3TYMSUMPSZWINT
Genes (32): STX3, PNP, RFC2, RFC5, RRM2B, ADA, UMPS, NME1, ZWINT, SSRP1, ERCC1, POLA2, RFC3, TYMS, RFC4, POLD1, SAC3D1, REV3L, NCBP2, HPRT1, GTF2A2, BCAM, PRIM1, RAD51, CANT1, CDA, HCLS1, FEN1, LIG1, ERCC8, DUT, NME4
